Gene lists read by software from the paper's tables and supplementary files (Rummagene). Names were converted to human gene symbols, whatever the organism studied; row order is not kept.

Genes (10): ATP5PF, F10, F11, F12, F2, F3, F5, F7, F8, F9
Column: ijms-25-04744.nxml-Table_2-No

Paper: PMC11083812
